Paper: PMC6406279
Gene lists read by software from the paper's tables and supplementary files (Rummagene). Names were converted to human gene symbols, whatever the organism studied; row order is not kept.

Column: cells-08-00099.nxml--Symbol
Caption: into body fluids (plasma, urine, cerebrospinal fluid (CSF), saliva, and others) are widely reported (**Table 1**)  List of the top exosome proteins. The classification is based on numbers of reported occasions, and includes protein names, symbols, report times, cell origins and species, and methods used for identification. (Reported species: R = rat, M = mouse, H = human, B = bovine, D = Drosophila)PDCD6IPHSPA8ANXA2SDCBPHSP90AA1TSG101EEF1A1YWHAZEEF2HSP90AB1ANXA5FASNYWHAECLTC
Genes (14): PDCD6IP YWHAE FASN TSG101 HSP90AB1 CLTC EEF2 ANXA2 HSP90AA1 ANXA5 EEF1A1 YWHAZ HSPA8 SDCBP
